Paper: PMC11728767
Source: Rummagene, which extracts columns of genes from supplementary tables. Genes are given as human symbols even where the study used another organism, and not in the table's order.

Column: toxics-12-00906.nxml-Table_2-Protein_Name
Genes (5): ACTB, BAX, BCL2, FAS, FASLG
